Paper: PMC3713264
Source: Rummagene, which extracts columns of genes from supplementary tables. Genes are given as human symbols even where the study used another organism, and not in the table's order.

Column: 11626_2013_Article_9633.nxml--Gene
Caption: Korea. Three micrograms of total isolated RNA was added to a reaction mixture containing **1**  PCR primer sequences and amplified product sizes for RT-PCR analysisCYP1A1CYP1A2CYP1B1CYP2C9CYP2C8CYP2C19aCYP2D6CYP2J2CYP2U1CYP4A11CYP4F2CYP4F3CYP3A4CYP3A5CYP5A1aAhRaEPHX2aGAPDH
Genes (17): CYP2J2, TBXAS1, CYP2C9, CYP4A11, CYP2C8, CYP3A5, CYP3A4, CYP2U1, GAPDH, CYP1A1, CYP2D6, CYP1A2, EPHX2, CYP4F3, CYP1B1, CYP2C19, CYP4F2
